Paper: PMC12436422
Gene lists read by software from the paper's tables and supplementary files (Rummagene). Names were converted to human gene symbols, whatever the organism studied; row order is not kept.

Column: fimmu-16-1672667.nxml-Table_1-Depregulated_genes
Genes (16): MYCBP, UBE2K, TMEM65, ARL5A, LAMA5, SYTL3, GZMK, CMPK1, CNIH1, TNFRSF13C, GINS4, CCR2, TMEM208, ZBTB32, TPT1, CPT1A

Column: Table1.xlsx-Sheet1-GeneID
Genes (74): NIBAN3, TNFRSF13C, VPS33B, ZCWPW2, QTRT1, FBXO44, CCS, TRAIP, FLT3LG, ZNF439, CPT1A, MYO7B, NDUFA7, GINS4, PHF1, ZNF154, LSS, SLC9A5, BLK, TSLIG3C, CCBE1, HIP1R, RAD54L, RSPO4, LARGE1, CD22, CCDC78, CCDC142, NCAPH2, CRIP3, VHL, MZB1, BCAS4, FADS3, CRELD2, MATN1, PBX4, FANCA, APOL1, CD19, ME3, EML2, CATSPERG, NLRP6, ZSWIM1, PROSER3, GGT7, BAIAP3, TMEM208, PER1, GNG7, CLEC17A, SYTL3, CELSR1, TRAPPC2B, COQ4, STAG3, CNR1, SPDYE18, PALD1, AHR, LAMA5, FCER2, FCRL1, LSR, CREB3L4, QPCTL, ALKBH2, SHISA8, ZNF713, CXCR5, FBLN7, ZBTB32, SNX22

Column: Table2.xlsx-Sheet1-GeneID
Genes (315): COX7C, FAM107B, SVIP, SLC16A7, IFRD1, UCHL3, SELENOF, GOLPH3L, SRSF1, MBNL3, NDUFB5, TBCEL, SAMTOR, COMMD6, BRK1, SEC61G, CIAO2A, SLC4A10, ACTR2, GIMAP4, H2AC13, HSPA8, ZNF664, UCHL5, HLF, MTPN, SSR1, LANCL3, BMI1, VAMP4, DYNLL1, ACRBP, COX7A2L, CMTM6, GLO1, MLLT11, ARL6IP5, PANK3, SKA2, PCMTD2, MYL12B, ARPC5, FPGT, B3GALT2, RBM27, KIF2A, OR4D1, TOMM7, H3C10, GGTA1, ST13, NCOA4, FSTL1, PIGK, PTBP3, PTAR1, C1GALT1, TRIM2, LEPROT, SNX3, TMEM167A, TREML1, CFAP97, S100A10, ZBTB33, H2BC11, CCR2, DPH3, EMB, PGRMC1, CCNG1, GLRX, ENPP4, AP1S2, NHSL2, CD226, HMMR, SLC30A1, IGIP, PCGF5, SNURF, C1orf198, ARL2BP, OGFRL1, SLC25A46, OR52K1, UHMK1, DR1, HOMEZ, PERP, RIMOC1, RBBP9, PAIP2B, IER3IP1, CD3G, PBX1, CHURC1, NXT2, SCD, ENDOD1, ANP32E, SLC25A24, RAP1A, B2M, RSL24D1, H3C7, SRR, PCYT1B, CD160, ARL6, LPAR6, RAB11A, NUCKS1, FBLN5, YWHAZ, SMIM20, H2AC6, H4C4, MFAP3L, PRKACB, DYRK2, F8, MTMR9, ARL6IP1, MOB1A, LRP12, NOTCH2NLB, BTF3, SCOC, GIMAP2, CD52, TXN, DCK, UQCRB, FCGR3A, STON2, CCR5, MOB1B, SLC40A1, TMED2, CD200R1, SYNCRIP, ARL5A, DTD2, DAD1, DAB2, TCEAL8, POLR2K, HIGD1A, RAP2A, RFK, CD59, IKZF2, PAQR8, PRNP, EIF4EBP2, ELOVL7, SH3BGRL, H2AC14, STOM, TPT1, EIF4E3, ARLN, ARL3, KCTD12, HPCAL4, H4C3, MRPS6, MFHAS1, PURA, ARPP19, MIMS2, ZBTB2, UBE2W, WASF3, CREG1, GDI2, ANKHD1-EIF4EBP3, PPA1, CDK2AP1, KIF5C, ELP4, GFI1B, MYLK, RIDA, FAXDC2, MANEA, C2orf69, RMI1, UMAD1, MKKS, STMP1, TMEM123, H4C6, HACD4, TDRP, ATP5MC3, KLRB1, NFIA, UBTD2, FKBP1A, PKIA, CAV2, TMEM106B, CMPK1, ATP6V0E1, GGPS1, POLR2M, VMA21, AVPR1A, NDUFB3, TOMM5, HPF1, EEF1A1, ATP5MK, CEP41, SUB1, ATP5F1E, PTGS1, IPCEF1, HACD2, BTLA, PHOSPHO2, RTKN2, LYZ, XK, GZMK, ARHGAP19, ATF7, OPN3, FPGT-TNNI3K, FOXN2, HOPX, MTURN, TMEM65, NEFL, SLFN5, KRT10, RAD54B, CMC1, PTP4A2, MMGT1, CD302, GLIPR1, SMIM3, DCPH1, CLU, UBE2K, C21orf91, SREK1IP1, TRPC6, MRPL50, MZT1, CAPZA2, ZNF770, CDC42EP3, CX3CR1, TMED10, ENPP5, FAM8A1, UBXN2B, MOB4, LIMS1, SLC5A3, INAFM2, MYL12A, COX15, GPATCH11, GPR171, ELOVL4, TOMM20, TMED7, TRAM1, TTC33, WDFY1, SLC25A40, CD48, NACA, NOTCH2NLC, CETN3, ARMCX5-GPRASP2, ARF3, FSBP, YWHAH, ELK4, EID1, ZFP91, VCF2, PRTFDC1, SPARC, STYX, SH3BGRL3, CHIC1, CTDSPL, TAL1, GZMA, RNF11, TSPAN2, GMFB, PRUNE1, TNFSF4, CNIH1, GIMAP7, LIPA, PCYOX1, PSD3, P2RY1, PPT1, DSTN, PEA15, ZMAT3, MYCBP, DUSP19, SPICE1, SULT1B1
